Source: Rummagene, which extracts columns of genes from supplementary tables. Genes are given as human symbols even where the study used another organism, and not in the table's order.

Genes (24): RIMBP3 KATNB1 INPP1 LYZL2 TMCO5A ATG9A SPMAP2 CRISP2 FUZ ROPN1L SPATA31G1 GTSF1 CABS1 CFAP184 SPATA20 TSSK1B HEATR9 KRI1 CNTN2 ADAD1 C20orf173 PRPH FBXO24 BANF2
Column: 41598_2022_Article_6476.nxml--List_of_DEGs
Caption: versus those with normal spermatogenesis (samples collected from OA patients). Twenty-three DEGs from the **2**  The Log fold change of the differentially expressed genes in all datasetsNS versus ISINPP1ATG9ACCDC96THEGSPATA20KRI1CNTN2KATNB1FBXO24PRPHHEATR9IQCN (KIAA1683)C9orf131C20orf173TMCO5AFUZGTSF1ROPN1LADAD1BANF2TSSK1BCRISP2RIMBP3LYZL2CABS1

Paper: PMC8850557
